Paper: PMC1570143
Source: Rummagene, which extracts columns of genes from supplementary tables. Genes are given as human symbols even where the study used another organism, and not in the table's order.

Column: 1479-5876-4-35.nxml--Antibody_specificity
Caption: Biosciences, San Jose, CA and the fluorophore-conjugated monoclonal antibodies with specificity indicated in Table **1**  Immunoreagents used in this studyHLA-ABCHLA-DRCD14CD40CD54CD80CD83CD86CD209CCR7IgG
Genes (8): CCR7, CD14, CD209, CD40, CD80, CD83, CD86, ICAM1
